Source: Rummagene, which extracts columns of genes from supplementary tables. Genes are given as human symbols even where the study used another organism, and not in the table's order.

Genes (22): ABCC3, ABCC5, ABCG2, ABCG4, ALDH1A1, BRCA1, CALD1, DDB2, FN1, GAPDH, KLF5, POU5F1, PROM1, RAD51, RPA1, SMUG1, TDG, UNG, VIM, XPC, XRCC1, XRCC4
Column: oncotarget-07-25478.nxml--Gene
Caption: Total RNA was isolated from cells using Trizol® reagent (**1**)  Primer sequence for real-Time PCRfibronectinslugsnailzeb1vimentinβ-cateninE-cadherinmmp2mmp7mmp9mmp11caldesmonCD133ALDH1nanogOCT4CKITKLF5ABCG2ABCC3ABCG4ABCC5BRCA1XRCC4Ku70RPA1RAD51SMUG1XRCC1TDGXPCDDB2UNGGAPDH

Paper: PMC5041919
